Source: Rummagene, which extracts columns of genes from supplementary tables. Genes are given as human symbols even where the study used another organism, and not in the table's order.

Genes (6): GSTT1 GSTM1 GSTP1 ACE2 ACE MTHFR
Column: 1414-431X-bjmbr-57-e13957.nxml-Table_4-Unnamed_0

Paper: PMC11653484
